Paper: PMC12519827
Source: Rummagene, which extracts columns of genes from supplementary tables. Genes are given as human symbols even where the study used another organism, and not in the table's order.

Column: 40001_2025_3215_MOESM1_ESM.docx-2-Gene_name
Genes (6): ME1, SQLE, KLF5, CYP7A1, CEBPD, HPGD

Column: 40001_2025_3215_MOESM1_ESM.docx-2-Gene_name_1
Genes (6): FABP4, GPAM, FADS2, GPD1, PRKAB2, FDFT1

Column: 40001_2025_3215_MOESM1_ESM.docx-2-Gene_name_2
Genes (6): PNPLA3, THRSP, MOGAT2, LPL, PPARGC1A, PRKAA2

Column: 40001_2025_3215_MOESM1_ESM.docx-2-Gene_name_3
Genes (6): SLCO1A2, MVD, SPTLC3, PTGS2, CEBPA, KLF4
